Paper: PMC11670069
Source: Rummagene, which extracts columns of genes from supplementary tables. Genes are given as human symbols even where the study used another organism, and not in the table's order.

Column: fphar-15-1463538.nxml-TABLE_1-Molecules
Genes (6): PDPN VEGFC FLT4 LYVE1 VEGFA PROX1
